Paper: PMC8966221
Source: Rummagene, which extracts columns of genes from supplementary tables. Genes are given as human symbols even where the study used another organism, and not in the table's order.

Column: Table_6.xlsx-table_S6-Unnamed_8
Caption: PKD1, 6 in FAT1, and 5 in MSH6 ( Supplementary Figure 3, 4 and **Supplementary Table 6**)  Click here for additional data file
Genes (58): AGXT, APC, ATM, ATP6V0A4, ATP6V1B1, ATP7B, BAP1, BLM, BRCA1, BRCA2, BRIP1, BSND, CDH1, CDH4, CDKN1B, CHEK2, CLDN16, ERCC3, FAT1, GREM1, HNF1B, HOGA1, IGF2R, JAK2, KCNJ1, KIT, KRAS, MET, MITF, MLH1, MMACHC, MSH2, MSH6, MUTYH, NF1, NF2, NRAS, OCRL, PAH, PALB2, PKD1, POLD1, POLE, PTCH1, RAD51D, RUNX1, SDHA, SLC12A1, SLC12A3, SLC22A5, SLC25A13, SLC3A1, SLC4A1, SOX9, TERT, TSC1, UMOD, XDH

Column: Table_5.xlsx-table_S5-Unnamed_8
Caption: MSH6 and KIT, and 2 in APC, NF1 and DICER ( Figure 2 and **Supplementary Table 5**)  Click here for additional data file
Genes (40): APC, ATM, ATR, BLM, BRCA2, BRIP1, CASP8, CDH1, CREBBP, DICER1, ERBB3, EZH2, FANCC, FBXW7, FLT1, FLT3, FLT4, IDH1, IGF2R, IL7R, JAK2, KDM6A, KIT, MET, MMACHC, MSH2, MSH6, MTOR, NF1, NOTCH1, NRAS, PAH, PARP4, PIK3CA, PMS2, PTEN, PTPN11, RET, ROS1, SETD2
